Gene lists read by software from the paper's tables and supplementary files (Rummagene). Names were converted to human gene symbols, whatever the organism studied; row order is not kept.

Genes (36): RPL13, RPL10, RPL37A, UBA52, RPLP1, RPL35A, RPS9, RBP4, RPLP0, RPS17, RPS8, RPS4X, RPL8, RPL27, RPS25, RPL3, RPL28, RPS2, RPS27A, RPL36A, RPL14, RPL18, RPL6, RPL23, RPL7, RPL18A, RPS11, RPS7, RPS23, RPL13A, EMD, RPL39, RPL12, RPS3A, RPL21, RPS15
Column: pbio.3001599.s035.xlsx-Fig_S3B-C-Unnamed_17
Caption: >UAS-CPES rescue (n = 2,000). The data underlying this graph can be found in **S2 Data**  Numerical data for Figs 2M, 3N, 3O, 4B–4D, 4F, 4H, 5Q, 6G, 6Q, S3A–S3C, S5D, S6A, S6B, S6D, S6E–S6H, S8A–S8C, S8E, S8F and S9M.(XLSX)  Click here for additional data file

Genes (23): RPL21, RPS8, RPS2, RPL13A, RPL23, NINL, RPS15, RPL27, RPL18A, RPS20, SUMO1, SLC25A1, RPS11, EMD, NCBP2, RPL6, UBA52, RPLP0, BANF1, RBP4, RPS7, RPS4X, RPS27A
Column: pbio.3001599.s035.xlsx-Fig_S3B-C-Unnamed_25

Genes (23): RPS15, MRI1, RPL14, RPS27A, RPL18A, RPLP1, RPS25, RPL37A, HPGDS, RPL18, RPS17, RPL21, RPL26, RPS7, RPS11, RPL39, COX7C, RPL13A, RPL35, RPL28, RPL36A, RPL12, SOD3
Column: pbio.3001599.s035.xlsx-Fig_S3B-C-Unnamed_65

Genes (50): RPL39, POMP, RPL18, RPL22, CENPC, RPL24, RPL14, RPL8, RPL7A, RPL27A, RPN1, RPL17, MAK16, RPS18, RPL6, RPL31, RPL13, RPS6, RPL18A, RPS4X, EMD, RPS16, RPL23, RPL11, RPL21, RPL36A, RPS9, RPL27, RPL37A, SENP3, PVR, RPL7, RPS15, RPL26, RPL32, RPL12, RPL10, RPL30, RPL3, RPS3A, PSMC1, RPL9, RPL35, RPL28, RPS11, MTOR, RPL19, RRP1, RPS13, FAU
Column: pbio.3001599.s035.xlsx-Fig_S6B-D-PROBE

Paper: PMC9550178
